Source: Rummagene, which extracts columns of genes from supplementary tables. Genes are given as human symbols even where the study used another organism, and not in the table's order.

Genes (52): TPST2, ZC3HAV1, NUBPL, OSBP2, PLA2G7, NDE1, ZNF420, PIEZO1, EIF2AK3, ACOT7, DNM1L, ROBO2, ATAD2B, EIF1, MDN1, RUNX2, SLC12A8, MCFD2, DYRK1A, VAMP1, GLYR1, XYLB, FAM228B, CRYBG3, ATRN, SBNO2, BCL2L1, DPH6, HNRNPA3, TRMT61B, KAT2A, PDIA5, NFAT5, PSPC1, RAB31, WRNIP1, RAB5B, TPTE, NDEL1, LSP1, VARS2, WRAP53, MAP2K3, RALY, ASNS, MTCL1, RNF111, VSTM4, SSH1, SPECC1, TRAM1, DNAJC1
Column: 41598_2018_36840_MOESM2_ESM.xlsx-Supp_Table_S4-Unnamed_2
Caption: along with the number of fusions verified by Trinity, are listed in Supplementary Table **S1**  Dataset 1

Genes (38): RAB11FIP3, OSBPL11, CD2AP, GABRA6, ADARB2, PDPK1, ADORA2B, SEL1L, L3MBTL4, GRIN2B, CREB3L1, AKAP8, JAZF1, KCMF1, ETV5, OSBP2, STXBP6, DPY19L2, RNF111, CFAP206, PRDM6, ITCH, EIF2AK3, PDIA5, HNRNPA3, PRIM2, DNAJC25-GNG10, KLHL25, ABHD2, WRAP53, COMMD2, SWAP70, BICD1, AGBL1, GTF3C2, MAP4, TDRD3, C6orf89
Column: 41598_2018_36840_MOESM2_ESM.xlsx-Supp_Table_S4-Unnamed_3
Caption: along with the number of fusions verified by Trinity, are listed in Supplementary Table **S1**  Dataset 1

Genes (37): DYNC1I1, SLC41A3, HIPK2, ROCK1, KALRN, AGAP4, LIMS1, NAIP, LRRC1, YEATS2, PSMD2, SRGAP2, ZNF148, PDE4DIP, SMC5, UNC45A, TSPAN5, KAT6A, HECTD1, TP53, EHBP1, FANCC, VPS13B, TMEM67, ATXN1, CD27, USP25, GOLGA4, RFTN2, CLEC18C, NMD3, RMND5A, STX18, TBC1D22B, OSBPL11, ANAPC1, DENND3
Column: 41598_2018_36840_MOESM2_ESM.xlsx-Supp_Table_S5-Unnamed_2
Caption: along with the number of fusions verified by Trinity, are listed in Supplementary Table **S1**  Dataset 1

Genes (26): RAPGEF1, TMEM176B, SEC31A, LRRTM4, VAPA, GDF6, PDE4DIP, SRGAP2B, WHAMM, GRAMD1C, GIGYF1, PBK, ADGRF5, ALDH1A1, STAT4, CCDC80, BTBD1, ZNF80, MAP3K13, PID1, ZBTB20, HIPK2, ANAPC1, ZNF287, ADCY5, ATF7IP
Column: 41598_2018_36840_MOESM2_ESM.xlsx-Supp_Table_S5-Unnamed_3
Caption: along with the number of fusions verified by Trinity, are listed in Supplementary Table **S1**  Dataset 1

Genes (13): TMEM165, SLC16A8, RABGGTA, SLC39A1, STYXL1, VAX2, C1GALT1, HIC2, NFYA, IRX5, ERICH2, HRH2, OTULIN
Column: 41598_2018_36840_MOESM2_ESM.xlsx-Supp_Table_S7-Supplemental_Table_S7_TICs_identified_in_the_St_Jude_samples
Caption: along with the number of fusions verified by Trinity, are listed in Supplementary Table **S1**  Dataset 1

Genes (11): TLR2, CRTC2, ACYP2, FGD5, ZSCAN22, TMEM120A, ANKH, ATP6V1B1, DHRS1, BAIAP2L2, CLOCK
Column: 41598_2018_36840_MOESM2_ESM.xlsx-Supp_Table_S7-Unnamed_1
Caption: along with the number of fusions verified by Trinity, are listed in Supplementary Table **S1**  Dataset 1

Genes (9): KIF16B, USP25, RB1, KAT6A, TP53, VPS13B, RUNX2, TMEM67, ROCK1
Column: 41598_2018_36840_MOESM2_ESM.xlsx-Supp_Table_S10-Unnamed_2
Caption: along with the number of fusions verified by Trinity, are listed in Supplementary Table **S1**  Dataset 1

Genes (12): PBK, GDF6, ZZEF1, CITED2, SLC36A4, TASP1, PRKG1, CFAP418, SORBS2, ZPBP, VAPA, LRRTM4
Column: 41598_2018_36840_MOESM2_ESM.xlsx-Supp_Table_S10-Unnamed_5
Caption: along with the number of fusions verified by Trinity, are listed in Supplementary Table **S1**  Dataset 1

Genes (32): SBNO2, HIPK2, DYNC1I1, ZC3HAV1, FAM228B, VAMP1, PSPC1, EIF1, KALRN, TRAM1, SLC12A8, DYRK1A, ATAD2B, STX18, VSTM4, RAB5B, MTCL1, ATRN, MAP2K3, WRNIP1, EHBP1, RAB31, USP25, ACOT7, DPH6, TPST2, NFAT5, LRRC1, DNAJC1, XYLB, RFTN2, VARS2
Column: 41598_2018_36840_MOESM2_ESM.xlsx-Supp_Table_S11-Unnamed_1
Caption: along with the number of fusions verified by Trinity, are listed in Supplementary Table **S1**  Dataset 1

Genes (18): GTF3C2, STAT4, GABRA6, WRAP53, SEL1L, OSBP2, ADGRF5, SWAP70, GIGYF1, COMMD2, LRRTM4, BICD1, ETV5, ADORA2B, KLHL25, STXBP6, CREB3L1, AKAP8
Column: 41598_2018_36840_MOESM2_ESM.xlsx-Supp_Table_S11-Unnamed_2
Caption: along with the number of fusions verified by Trinity, are listed in Supplementary Table **S1**  Dataset 1

Genes (47): CADPS2, IARS2, PRPSAP2, TMEM14A, ROBO2, MCTP2, MTAP, TWSG1, MEF2A, FGD3, RPS6KA3, THOC5, CPNE8, BOP1, HDAC9, SLC2A13, GPC6, MAP2K4, ITGA10, LIFR, RB1, SLAIN2, METTL8, CEP43, TRIO, SEC23IP, RUNX2, GRK3, NDUFA9, KIF16B, HPD, TP53, MKS1, SLC2A10, COG5, RAB3GAP2, NCOR1, DRC8, MPRIP, BICDL1, SYDE1, INTS7, ABCC5, MYH10, KAT6A, ATM, RASEF
Column: 41598_2018_36840_MOESM2_ESM.xlsx-Supp_Table_S12-Unnamed_1
Caption: along with the number of fusions verified by Trinity, are listed in Supplementary Table **S1**  Dataset 1

Paper: PMC6344567
